Paper: PMC11047284
Gene lists read by software from the paper's tables and supplementary files (Rummagene). Names were converted to human gene symbols, whatever the organism studied; row order is not kept.

Column: main.nxml-Table_4-Isolates_number
Genes (5): KRT10, KRT15, KRT9, KRT17, KRT7
